Paper: PMC6497616
Gene lists read by software from the paper's tables and supplementary files (Rummagene). Names were converted to human gene symbols, whatever the organism studied; row order is not kept.

Column: 10654_2019_485_MOESM2_ESM.xlsx-ST2-Unnamed_3
Caption: Supplementary material 2 (XLSX 44 kb)
Genes (48): EBF1, ITPR2, CLDN7, NT5C2, STRBP, INS-IGF2, JAG1, GNA12, NRIP1, GPR139, HHIP, ADRB1, PLAC1, HMGA1, L3MBTL3, MTNR1B, KREMEN1, IGF1R, MLXIPL, TRIB1, ZBTB7B, PEPD, FCGR2B, ESR1, EPAS1, RB1, CPA3, DTL, LPAR1, PTCH1, ADCY5, PHF19, IGF1, SLC45A4, FES, PLEKHA1, ACTL9, HMGA2, TBX20, LCORL, PTH1R, SREBF2, C20orf203, ATAD2B, CDKAL1, MAFB, APOLD1, IGF2BP3
